Paper: PMC7802705
Gene lists read by software from the paper's tables and supplementary files (Rummagene). Names were converted to human gene symbols, whatever the organism studied; row order is not kept.

Column: jitc-2020-001406.nxml--March_14_2019_V17
Genes (10): KIAA1549, KEL, SETD2, PIK3C2B, TBL1XR1, CHD4, RNF43, SMARCA4, WWC3, DNMT3A
